Paper: PMC5471767
Source: Rummagene, which extracts columns of genes from supplementary tables. Genes are given as human symbols even where the study used another organism, and not in the table's order.

Column: 12985_2017_Article_781.nxml--Gene_name
Caption: all the ESTs showed significantly homology with Bos Taurus related sequences (Tables 2 and **3**)  Similarity between expressed sequence tags in the rverse suppression subtractive hybridization library and genes in GenBankMAP2K4/MKK4NPTNNUTF2S100A4ACSL5EEF2PUF60H3F3BGAPDHNDUFAF1SLC51BFDX1TGFB1I1HSPA8VIMLGALS1NDP kinase NBR-APOLR1DGNAI1ANXA2WBSCR22
Genes (19): ACSL5, ANXA2, BUD23, EEF2, FDX1, GAPDH, GNAI1, H3-3B, HSPA8, LGALS1, NDUFAF1, NPTN, NUTF2, POLR1D, PUF60, S100A4, SLC51B, TGFB1I1, VIM
